Gene lists read by software from the paper's tables and supplementary files (Rummagene). Names were converted to human gene symbols, whatever the organism studied; row order is not kept.

Genes (413): AFP CEACAM1 PLG BST2 CEACAM3 EZR TLN1 PCNA CDKN1A SERPINA1 SRSF3 COL13A1 HTRA1 LMO3 RHOC CALR PTK2B TWIST1 EDA2R ABHD2 CEACAM5 BMF NRAS PDPK1 SATB1 PRKCQ TFDP1 NOTCH3 BRCA2 BCL2 MAP3K7 XIAP BCL2L11 SIK2 EDAR CCDC80 RANBP9 CRYAB PIK3CB SIK1 RHOQ BCL2L2 BAG1 MNX1 CDKN3 CASP6 FER ARHGDIA PAK2 CD36 RIPK1 PIK3R1 SPINK1 NOTCH1 BIN1 CCR7 CTNNA1 TAGLN PRKCA CPT1A EEF1A1 IKBKG EDIL3 MAPK11 CSNK2A1 MTOR TNFRSF10B SPIB PLAU AKT1 TP63 BRMS1 CTBP1 PRKACA TRIM31 PDK4 ITGA4 CD24 SIRT3 RAC3 SMAD4 BNIP3 ANXA5 ANKRD13C NTF3 BMP6 MSLN PPP2R1A JUP ABHD4 EIF2AK3 MDM2 CDH2 ONECUT1 F10 CXCR4 HMGA1 APOBEC3G NDRG1 NFE2L2 SETD2 NTRK3 GNE CSPG4 TIAM1 S100A4 SMAD7 CDC42 CCN1 CRYBA1 EPHB6 GKN1 PPP2R2D ITGB1 STK11 LRP1 GDF2 OGT FOXA1 PDCD6IP RAD9A HRAS BID HSP90B1 PIK3CA MMP2 FASLG CRABP2 SHC1 ITGA5 HK2 DLG1 CASP8 RAF1 ANGPTL2 SERPINB1 ITGA2 CD63 ITGAV MGAT5 EHMT2 DOCK1 MAPK3 RHOA RELA TNC VPS37A CHEK2 ARHGEF7 ATF4 NOX4 DAPK1 SH3GLB1 ACTG1 NQO1 CDH1 AKT3 PTRH2 CEACAM6 ZEB2 CXCL12 SESN2 XAF1 AR SOD2 ZEB1 FGF2 AFAP1L1 IFI27 CDKN1B MYH9 CDC25C PIK3R3 ITGA6 CYCS SIRPA TGFB1 CEACAM4 SMARCE1 PTK2 LDHA TSG101 CDK1 TIMP1 SKP2 CLU HIF1A BUB1 ATF2 ADCY10 PTHLH ELANE CDK11A TSC2 AKT2 PPARG CTNND1 EGF STAT3 MAD2L1 PTGS2 BCL2L1 PIK3C2B FBLIM1 SRC CEMIP SFRP1 PXN MYBBP1A RHOB PAK4 ITGB4 CDK11B PITPNC1 INHBB BCAR1 NTRK2 PLK1 RAC1 YAP1 NTRK1 PLAUR HAVCR2 PPP2R5A SNAI2 PIK3R2 BNIP3L CD44 CDH3 TNFRSF12A SERPINE1 ZNF304 FADD MMP9 ROCK1 CASP9 FAS SDCBP PHLDA2 TP73 SLCO1B3 RACK1 LAMB3 CTTN PAK1 TLR3 TP53 RBFOX2 PARP1 ITGA3 BUB3 PRDX4 KL VTN PTPN1 VEGFA TUBB3 CEACAM8 ID2 RBL2 UBE2C F3 DAP3 PIN1 ITGB3 MCL1 KLF12 RB1 PTEN CCDC178 LTB4R2 MMP13 YWHAZ MAVS DAPK2 SIRT1 ERBB2 MAP3K1 EZH2 CRIPTO ARHGDIB CFLAR GRHL2 ZBTB7A DYNLL2 TNFSF10 PIP5K1C OLFM3 BIRC5 MUC1 EPHA2 ANGPTL4 COL4A2 MYO5A IGF1R CSK ITPRIP TPM1 MAPK8 MAOA CAV1 BSG BDNF SPP1 MET BIRC3 ANXA2 LATS1 ITGB5 PLAT SLC39A6 MYC SPHK1 ABL1 IGF1 PTK6 CEBPB GLI2 ADAMTSL1 FN1 MMP11 HMCN1 GSK3B SIRT6 MTA1 SESN1 CASP3 CLDN1 OCLN MAPK1 CCND1 ACP1 RPS6KB1 SFN CASP10 KDM3A CTNNB1 BAG4 EEF2K TLE5 MAP2K2 KDR ELK1 MTDH PPP2CA PRKCI HSPB1 FOXO3 IRF6 CASP2 SCRIB RPS6KA3 ZNF32 CDKN2A SLC2A1 PRKD1 TLE1 S100A7 RHOG TNFRSF1A MAP2K1 HMOX1 BRAF CCN2 PDGFRB KRAS TRAF2 ITGA8 FASN BAX IQGAP1 CPEB2 BAD GLO1 E2F1 QSOX1 NGF LGALS1 PPP1R13B PYCARD LAMC2 KRT14 CBL FOXC2 ILK LPAR1 PTPN11 HGF BCL2L15 CCAR2 ETV4 PAK3 ENDOG PRP4K PDCD4 GLUD1 CDCP1 PIK3CG IL6 PBK STK38 EGFR SESN3 CCN6 LAMA3 SP1 LGALS3 CD151 THBS1 NKX2-1 BAK1 LTF CXCL8
Column: Table_1.docx-0-ARG
Caption: We obtained 434 Anoikis-related genes (ARGs) ( **Supplementary Table S1**)  The Table of ARGs  Click here for additional data file

Paper: PMC9732092
